Gene lists read by software from the paper's tables and supplementary files (Rummagene). Names were converted to human gene symbols, whatever the organism studied; row order is not kept.

Genes (1491): CERT1, CYP17A1, CDK17, JMY, CHML, VASH1, PCDH9, IL17RA, ZNF721, BEND4, PPP3CA, CDH18, ARHGAP23, PADI2, RAPGEF5, CNKSR2, IPO7, TCN1, BCL6, PEDS1, YPEL5, TSPAN8, SRRM2, GDA, CREBRF, CASP2, TRIM59, ZNF468, ZNG1B, SNX19, FOSL2, USP30, ACSL4, LIPA, FAXDC2, HOOK1, FRMPD4, ZNF292, ST18, HLA-DRB1, RPS6KA3, SEMA6D, UBE2W, SH3GL2, NWD2, PLPPR5, LPAR1, GPRIN1, PREX1, EPB41L4B, PRKAA2, SEC31A, PRKAB1, QSER1, ANKRD49, EPHB1, SSX2IP, PLXNB3, SSB, SLC25A13, TSPAN5, CYB5R2, TSPAN15, FNDC3B, AOX1, HNRNPM, TC2N, PHF14, CD79A, AHCTF1, CACNB4, TMEM235, TAF1B, COMMD10, SECISBP2L, ZNF708, CPA3, ZNF652, PHACTR2, TIA1, KCNB2, SLC16A7, HHATL, NRG1, DSTYK, FBXL7, HBB, RALYL, DLGAP1, FOLH1, HSPD1, TRHDE, PLEKHG3, CKAP2, MYL12B, CXCR5, SLC13A4, PSD3, CEACAM8, COPB2, PSMB2, PRKCQ, AGO2, CHSY3, AADAC, FHIP2A, SEC24D, ADGRL3, ZNF91, PKNOX2, PRF1, PDE1C, BANK1, DNAL1, LILRA5, CLIC4, ATL2, GAB1, ROCK2, CA12, TTC39B, PCDH7, SYT12, HIVEP2, CCL3L3, COLGALT2, SCN1A, ATP10B, LDB3, PARP8, FCAR, RCAN1, FBXO41, CCL3L1, STRBP, FRA10AC1, LZTS2, TMC7, HSD3B2, MLLT3, NXPE3, MCTP1, HBG2, CADPS2, KLK12, GJB1, ZNF804A, PAK1IP1, SYT5, PAM, BDNF, UBE4B, ZNF711, PDE1A, PGA3, PLEKHG4, ARF6, AGPAT4, FRMD5, TPPP, HGF, VSTM2L, NOC2L, DMD, NCKAP1, MS4A1, RBM6, TAPT1, EFHD1, RASA2, STYK1, HSFX2, SPON1, ANKRD12, CEP68, KNOP1, ZNF738, RHOT1, PRR18, STAR, RECQL5, TRPM6, MYT1L, ZDHHC21, PTPN23, CERS2, AP1S2, CEP295, DEPTOR, ZBTB35, EIF5A2, TJAP1, MICALL1, ERC2, TVP23C, RNF125, RAPGEF4, RPGRIP1L, BEND6, ZNF334, KCND3, COL11A1, PTPRT, UNC5A, WIZ, STRAP, RPRML, CCNE2, ERBB3, SIAH1, CADM4, SLC4A2, SOD2, USP45, ZBED3, WNK1, CA1, DMXL1, POM121, CDC42EP2, WDR59, FNBP1, SCAF11, GNB1, SYDE2, GLRB, GNAS, COPS8, CAPN3, SMIM5, BBS7, PACSIN3, IGSF11, PHF20L1, LRRN3, CDK18, ADAMTS3, RIOK2, ATP2B1, ZNG1A, SLC24A2, RB1CC1, CDK14, MACROD2, P3H4, SNX20, OTUD7A, PCDH19, NUDCD3, ATP5PD, FRS2, UGT8, GALNT6, DPY19L2, ZNF268, ARHGEF2, TBL1X, TOX, PDE8A, NELFA, KCNJ3, INTS10, INA, JTB, TMEM168, FAM234A, CRIM1, CANT1, ARHGEF25, CRKL, SYBU, AKIRIN1, ASXL1, NHS, ROBO2, H4C8, LDLRAP1, KCNMB4, RTCA, WWP1, ATP8A2, TUSC3, KIAA1549L, MAVS, RAB9B, SRSF1, POM121C, ADSS1, CNKSR3, STT3A, SYT4, KBTBD8, SLC17A7, ZNF518B, TRIM58, SHISA9, SIRT2, DOCK9, COPA, BCAS1, FAM169A, RPRD1A, ANKRD18A, SLC30A4, DMRTA2, PTGFRN, CD74, TMEM151A, PLXNB1, GSN, FAM107B, KRT222, ZNF559, ABHD17B, ZNF207, POPDC1, HOMER1, REEP5, MBP, DNAJC21, FOXG1, NDST3, SHPK, CDH1, LGR5, TTR, GGA1, KLHL24, SYNE2, CEP85, EPAS1, POLR2J2, CEP126, CROT, SLCO5A1, STAU2, CHN1, NPC1, SORBS2, CHADL, DENND1B, NID2, DDX3X, ADAM9, RASL11B, OSBPL10, SORCS1, CAP2, CYTH1, CADM3, ITPR1, MOB3A, ALCAM, KCNJ4, GRIK2, BOK, CTNS, SKIL, SCD, SPAG9, DNAJC17, GPM6A, ELAPOR2, DPYSL5, SFSWAP, ARHGEF37, GRAMD1C, IVD, PRR5L, CXCL14, SPOCK3, INIP, PLD1, THSD7A, MAX, TENM1, RGS7BP, XPO1, RGS4, FSD1L, TRNAU1AP, SGO2, KLHL23, ABHD13, STX16, IGF1, PCSK6, CLIC6, MTERF4, CNTN2, MTUS1, EFS, STON1, KCNQ3, DENR, OTX2, GPR62, PACSIN1, MEF2C, REEP2, CACNA1B, BSDC1, RIPOR2, GATAD1, FGFR2, TRIM62, SCN3B, DUOX1, AIF1L, SYS1, GOLGA7, NIPAL4, KCND2, CSMD3, MYRIP, UNC5D, ARHGAP32, LIPF, APP, AZIN2, GSTA1, VPREB3, ADCY2, TLE4, MAP2, PRPSAP1, FIGN, FOXP2, TCF4, RUFY2, LGI4, FAM133A, RUNDC3B, RIMS2, DHCR7, OLFM3, COL26A1, FAM222A, STAMBP, SORCS2, MAN1A2, DNAH17, ERBB4, CLIP1, ARL4A, EIF4B, SLC31A2, KLHL14, NSUN4, TRERF1, PCDH11X, STK17B, CEP89, PPIG, FREM3, DRAXIN, ATG12, FOLR1, PAQR6, CNTN1, PRKAR2B, GRM5, ZKSCAN1, PCMTD1, SMAP2, OLIG2, GRIN1, SIX3, JAM3, AZI2, XKR7, CDS1, CYGB, TGOLN2, DIP2B, PRND, CNTRL, COL19A1, ANKRD11, RORA, SLC4A8, POLK, NLGN4X, PHACTR3, EXTL1, KLK6, ANKMY2, AFMID, ATM, CIMAP1B, EFHC1, SYT9, OBI1, PDP1, HIPK3, RBP7, CDKN1C, CNOT4, MSI2, PSEN1, ZNF770, ITFG2, MSRA, HINT3, ADGRL2, HTR2A, POMGNT1, GRIA1, ANO4, MAP9, CNDP1, OSBPL6, TPM4, CPEB2, LAMP1, ACTR3C, KCNK10, SH2D4B, ARL15, ZNF280B, SLC48A1, CHD1L, TBL1XR1, USP54, TCFL5, EEIG1, DLGAP4, SNX2, UBIAD1, GPBP1, HAPLN2, ALDH6A1, WDR86, RCL1, HRH1, SNX16, GREM1, RTN3, SOHLH1, SCN2A, KIAA1217, CRBN, DLL1, IGFBPL1, DEFA1B, UBR2, MYRF, PDIK1L, DYSF, PANX1, BACH2, OPN5, WDR17, LNX2, SOX10, CNIH4, CASQ2, CDK19, SH3GL3, PAK5, JADE1, STOX1, CIRBP, TP53INP2, HBD, NOL4, NCAM1, QDPR, DIS3, SERINC5, GPR155, MRPL41, ZNF420, FUT9, DZIP3, HARBI1, SLC8A1, SCN4B, COL9A3, SLC35F1, HNRNPA2B1, JCAD, CNTN4, PURG, MAP7, GATA2, ACSL5, TRIM2, VAMP3, ITSN2, STK17A, RIF1, CBFB, CERCAM, COCH, SMIM43, SPTLC2, TSHZ2, PRRG1, SAR1B, PTGS1, ABCA2, ZBTB10, ATAD2, ANO3, OGA, TCAF1, SLC1A2, RHOU, LRRTM4, KLF13, MCAM, PPP1R14A, TESPA1, SUMO1, HOOK3, SLC2A5, FKRP, MTCL2, DNM1, LLGL1, EBF1, LATS1, PRDX3, CCPG1, PARM1, SORCS3, GLTP, LAMB1, MRTFB, HHIP, SLC44A1, WSB1, USP47, NRCAM, PCBP2, RANBP9, KIF21A, ZDBF2, SLC35D2, MUC6, MOB3B, LEPR, PLCB4, CCNB1, SYNE1, CX3CL1, FBXO7, ZNG1F, EGR1, CNP, ADNP, TMEM64, ACER3, USH1C, SDE2, CSNK1A1, GPR22, RNF180, EEPD1, GCLM, DSEL, DOK6, TESK2, LHX2, DACH2, ZNF536, IGF1R, KIAA0319, SLC5A11, PRPF40A, CCSER1, SLC9A1, SNX10, PCLO, ZFYVE16, PRKAR1A, CLMN, GRIA3, SS18, SCN3A, MDM2, SORT1, CHN2, ITCH, S1PR5, ZCCHC7, SYPL1, N4BP2L2, KMT2C, ADAMTS18, MMP16, MAL, GNAQ, PPP1R9A, CDKL1, CLC, PPL, NASP, GRIP1, UTY, GRIA2, DAO, STRADB, VWA1, EPHA5, MAT2A, KCNE3, KIAA1755, RAB27B, INPP5B, UNC5C, THUMPD1, HCN1, SULT2A1, HBEGF, HSPA1B, GPHN, ZNF654, ZNF488, LARP1B, ZDHHC17, MGAT4C, DIRAS2, DCUN1D5, CD72, THBS2, GLIPR1, WASHC4, GUCY1A2, SMARCC1, PLPPR3, CTNNA3, TIFA, PTPN11, HBM, ANAPC5, LDLRAD4, MS4A3, UBE2Z, GTF2H5, CELF4, ATRNL1, SYCP3, ZNF230, STEAP2, CPNE5, GABRB2, ERBIN, COMMD8, CCT8, USP1, PRICKLE1, LRP11, STOML1, SOX8, PRLR, CHRAC1, MLIP, MOG, ZIC1, PTPRD, PPP6R3, DRP2, TOMM22, ANGPTL2, RHBDL2, REEP3, RIN3, GLS2, CXCL8, PICALM, SPG11, TRMT10C, SUN2, GABRA2, SELENBP1, PLCB1, TXNIP, TRPM3, SLC25A37, TENT4B, LANCL1, ZNF221, WDR76, EPB42, SAMSN1, USP36, ZNF276, GUCA1A, HADHA, SLC30A5, DNAJB14, RALGPS2, GPR37, MCM7, SRSF4, L3MBTL1, ZNF70, SLC6A9, SATB1, PTPRR, HIPK2, CDH9, EPHB6, CAMK2D, NGB, GREM2, RBP1, HSPA1A, OSBPL8, ZWILCH, ACY3, FAM124A, ODF2L, PRUNE2, RTKN, GRIN2A, KMT2E, CPOX, THRB, ZHX1, GALNT16, ZNF407, KITLG, SREBF1, CLIP3, MAPRE2, MED13L, CHRM1, BRF1, PYROXD1, ATG5, WIPF1, PLPPR4, MS4A6A, CLDN11, SYNPO, DBF4, MPPED1, UNC5B, RPS6KA6, CTSV, FA2H, SHC3, RXFP1, ZNF184, EMX1, PXK, PRDM2, CADM2, NHLRC3, KIF5A, ZFP1, EPS15, LTF, MYO9A, LANCL3, VDAC3, CIBAR1, SHROOM1, SNAP23, LIPI, RBMS3, SLFN5, KLHDC10, CD24, CD200, COL9A2, TBC1D30, CCDC30, PIK3C3, ZNF658, SPTBN2, APC, EDIL3, KCNQ5, CCDC181, ITPKA, C2CD5, CNTNAP4, KMT5B, SNTG1, MAP6D1, HIP1, PER1, LRRC2, ITGB8, SLC26A4, ST8SIA3, RAB12, WDR20, PLPP2, ANO5, SLC22A15, ARPP21, SNX1, RASGRF1, GM2A, UEVLD, ZBTB1, EXOC6, PGA5, SRSF5, RORB, SHROOM3, SOX13, PPIL2, DOCK4, TMEM165, CACNG3, UBLCP1, HSPH1, DMRT2, ASPHD2, TM7SF2, NDRG1, SIK3, LUC7L2, PIP4K2A, FBXO32, KCNS2, ACTB, FCRL5, PNPLA8, TSPAN13, JMJD1C, SLC9A7, KPNA4, SNCA, RGS6, NEO1, DBT, TYMS, G2E3, PRICKLE2, DDN, IVNS1ABP, SGTB, PLGLB2, FEZF2, SLC44A5, ARHGAP21, PKD1L2, GCC2, RYR2, NDE1, NUP58, PRIMA1, ZFX, SYT1, PAIP1, ARHGEF28, PALS1, ARHGAP1, FGFR1OP2, PTP4A1, MKX, MBNL2, SHANK2, P2RX7, LINGO2, PIAS1, FRYL, LZTFL1, BLTP3B, FNTB, TMTC2, ARSJ, UCHL5, FLRT3, TMEM139, TENT2, NEGR1, RNF213, HDAC11, WDFY2, AFF3, ERP44, DZIP1, PSMD6, TMEM125, FXR1, CYP11A1, LRRK2, SAMD4B, SPSB1, TAX1BP1, BCOR, LHPP, AFTPH, AHSP, NEK9, GNG2, NKX2-2, DLG1, ADGRE5, MYO1E, FIS1, TJP1, LRRC37A3, GAS7, TVP23B, LARP6, AKAP5, ZNF224, PRL, IREB2, CAMSAP3, MACF1, FBLN7, DDX10, ARPC4, KCNJ2, MFN2, FCRLA, PGC, SLC13A3, ARIH2, NAA40, ADA, RGS7, DBF4B, SLCO3A1, PGM2L1, CAPS2, SLC45A3, FCRL2, RBAK, BMAL2, ATP8A1, METTL16, EMC10, QTMAN, ANKRD13A, PAX5, TGFBR2, COXFA4L2, TMEM132B, FAM171B, JAKMIP2, MAPK10, KLF7, CHD9, ZNF25, USP53, SYTL2, SYT11, NUP160, UBA6, DCTN5, SEMA6A, TRAPPC10, SYNRG, APBB1IP, SF1, LSAMP, CAMK4, CCDC88A, ACSL1, CLN8, CYP11B1, WNT16, SLU7, LMO3, CSRNP3, TMCC3, BICDL1, NEXMIF, TENM2, FAF1, NENF, NIBAN3, NCOA7, DNAJC7, MAP3K20, MICU3, RANBP6, HOXD1, SLMAP, PTK2, PROX1, ZNF12, VPS13A, FSTL5, CABP1, NPAS3, HBA1, PRCD, ENOSF1, SEMA4D, PHLPP1, PTPRG, UBN1, NRIP1, GABRG1, PAK3, ZNF174, RNF6, IGIP, TMEM170A, MROH2B, ATF2, NALF1, TMTC4, NAMPT, BAIAP2, EIF5A, HLA-DOB, DLK1, SNRNP40, SARAF, TTC7A, RBFOX3, CCL3, LIG4, QKI, THRAP3, EXT1, COPS2, NFATC3, STAP1, MOBP, MAP4K5, TMCC2, LRP8, ABTB2, FBXW7, BSN, EIF2S3, UBE2QL1, WHRN, SLC12A2, ARID4A, MYNN, PLCXD3, HYDIN, PTCHD1, ANXA1, RBBP9, HECTD2, ANK1, UVRAG, LRRFIP1, TTYH2, HIBADH, TSC2, KIFC2, RASGEF1A, NPIPB3, NAIP, NLGN1, HUWE1, ALAS2, PIEZO2, DEFA1, TMC6, ASPA, MEIS1, AKT3, SMDT1, RUNX1T1, BICD1, RFTN1, MRS2, PLEKHA5, CMTM5, ATP9B, MAST1, KAZN, SLITRK4, BCL2L2, IGFBP5, RBM26, NACAD, CTTN, NLGN3, TMEM144, FGF9, CDK13, PHKB, ARL17A, HS3ST2, BLK, PNISR, RPP30, FARP2, CLASP2, MPHOSPH9, RRP15, CREB5, SEMA3B, SMKR1, ITSN1, TXNL1, MATCAP2, LMTK1, DHX9, CYP21A2, PRKACA, ZNF385D, ERICH3, DCAF13, VRK1, CCDC85A, SIX4, ATAD2B, ELAVL2, ENDOD1, PTPRM, CD69, DCC, SGK2, CARMIL2, CPEB3, TP53BP1, HS2ST1, TTLL4, CBFA2T2, GALC, DPCD, MAGI3, CNTN3, GNS, ADAMTS14, MPP7, SBF2, MVB12B, RIMS4, PPP1R12A, TEX10, MTSS1, TMTC1, SCARB2, CWC22, G0S2, RSF1, CDC14B, TGFA, ZDHHC9, TTC39C, FCRL1, RTN4, DLGAP2, TRMT10B, YEATS2, FAM13A, PGLS, SALL1, SLC36A4, CNTNAP3, TLCD4, MAP2K5, SATB2, DOCK5, TMEM63A, CHAC1, PDZRN4, CEP290, SYT15, NRGN, CEP152, POLR2F, FGF1, HBG1, CTNND1, AKAP12, NUDCD1, OPALIN, PHLDB1, MYH10, CDC42EP1, UNC80, ATP2B2, RTN4RL1, APLP2, CLEC7A, TTC33, FANCA, FBXO11, FABP4, INPP4B, IFT27, CLOCK, TRIQK, UNC13C, TTC9, TJP2, SCNN1A, THAP2, TFF1, TCL1A, KCNT2, RASSF2, CD53, CHORDC1, TRAFD1, APBB2, NEK3, PPP4R3B, TNKS, PPP1R21, SLC24A5, RASGRP1, HLA-DRB4, PPP1R3C, NRXN1, BLZF1, STXBP5L, PKN2, EFNA5, ZNF267, ARHGEF12, PUS7L, RAP2A, PHF3, BIN1, RBM24, KLF3, NYAP1, GUCY1A1, MUC5AC, NFKBIZ, PKIA, PLEKHH1, FLRT2, LPP, NIPA1, SMARCA1, EIF5B, PGA4, MYCBP2, STAT2, CPPED1, MON2, KRT17, KIDINS220, VIPR1, SMARCA2, SHISA2, ACSL6, DENND5B, GPBP1L1, BHLHE41, ICOSLG, STXBP5, FZD3, NDUFAF7, N4BP2, PRKG1, USP22, MDGA2, DAAM1, LY6H, RBBP6, CERS6, NTRK3, PTPN18, ZNF160, GNL3L, CDR2L, HSD17B3, TTLL11, P2RX5, ZIC3, CCDC34, NPTX1, SP2, ATP2B3, ZNF655, TCF7L2, LIX1L, CAMSAP2, MYO1D, HSPA12B, RGS16, CHRM3, PPP2R5E, NR4A2, ARHGEF7, HECW1, RAB30, MDM4, PLLP, PDE3B, LMAN1, BEST1, E2F3, VPS53, TACSTD2, EPHA7, RABGEF1, BLCAP, PAAF1, SLC4A1, TSEN54, PAK6, DEFA3, LMF1, ESF1, PIGU, CLTA, MAP4, GPRC5B, MYLIP, LGI1, RBM5, CHRNA3, XK, FAT3, RBM25, AZIN1, SH2D1B, EPB41L2, MAN2A2, PIK3R1, USP46, BIVM, B3GALT2, CD47, GP1BB, MRPL19, CX3CR1, EML2, TF, CHL1, HPN, DHRS9, HBA2, ELAVL4, ALYREF, NELL2, PKP4, TSPOAP1, MORC3, PCDH11Y, ABCB1, CUL4A, KALRN, IQCK, NDUFAF4, SPRED1, UBASH3B, MEF2A, GARRE1, HSPA13, ZNF264, BCL11A, ELOVL1, SYNJ2, SUSD5, RFFL, ABRACL, SIAE, KCNMA1, ARHGAP35, PACC1, ABAT, CCDC110, AGAP2, CDC37L1, DBNDD2, BTBD8, KPNA5, EML5, H6PD, ECT2, WFIKKN2, GPIHBP1, CYP2J2, HLA-DQA1, RILPL1, AMER3, PLCXD2, LRP2, SSBP2, SPATS2, TFR2, ICAM1, RESF1, FHIT, CRYGD, CHRNB2, KANK4, CSMD1, CACNA2D1, ZNF586, LRP1B, SERPINB9, BACE1, VEGFA
Column: Table1.XLSX-Table_S2_DEGs-Unnamed_4
Caption: were discarded. The final dataset represents the entire gene set of all studies (Table **S1**)  Click here for additional data file

Genes (128): SPAG9, KCND2, CABP1, TCAF1, SEMA6D, MTCL2, RORB, BCL6, LINGO2, SHANK2, FIGN, ZKSCAN1, PDZRN4, PHACTR3, CCNB1, PLCXD3, ITPR1, CLMN, DLGAP1, PLD1, ADGRL3, RBM24, NASP, PLEKHH1, TMEM132B, ERBB3, MEIS1, SYTL2, LEPR, NCAM1, RXFP1, NPAS3, ERICH3, CREB5, MAP4, ACSL5, RCAN1, CHL1, HSPH1, EIF2S3, GLIPR1, FBXO32, PER1, COL11A1, HIP1, EPB41L2, PANX1, CDH1, GDA, UGT8, KLHDC10, CA12, FBLN7, TPM4, STEAP2, PCDH9, CADM3, GABRB2, USP46, ECT2, RGS7BP, SHC3, CERT1, MAGI3, UBE2QL1, NAMPT, CLDN11, NR4A2, RBFOX3, NRXN1, EPHA5, EGR1, CHRM3, DENND5B, SALL1, SYT1, HOOK1, PPP1R3C, CNTN3, WFIKKN2, SLC6A9, UBA6, HSD3B2, RBM25, CD24, GRIA2, GPM6A, EIF5B, MKX, BEND6, PTPN11, GRIA3, SHROOM3, GPIHBP1, LTF, FAM169A, FNDC3B, SYNE2, TMEM139, DBT, GREM2, SLC1A2, LRRC2, SMARCC1, NEGR1, SOD2, SORBS2, LAMB1, RBMS3, IGSF11, KCNT2, ITGB8, TRIM58, IGFBP5, SCD, FLRT3, SHISA2, PTCHD1, AP1S2, BDNF, AKAP12, ANO4, MAP3K20, SLC8A1, TGFBR2, GRAMD1C, PPP2R5E, PKD1L2
Column: Table1.XLSX-Table_S2_DEGs-Unnamed_8
Caption: were discarded. The final dataset represents the entire gene set of all studies (Table **S1**)  Click here for additional data file

Genes (1418): ARMH1, SH2B3, CIITA, INSIG2, ZC3HAV1, TPMT, PAX2, CDKN2A, NT5E, NOTCH1, WNK1, ENTPD1, FAS, GNRH1, TXNIP, TUBB4A, CD4, SH2D2A, CYP24A1, PSMD4, LEPR, XAB2, EVI2A, KCNJ10, TLR6, GRN, SPARCL1, CHRM3, PLG, MROH2B, ERBB3, BATF, GJC2, POLD1, IL2, SLCO6A1, AHI1, COMT, AXL, TLR10, SELENOP, ANGPT1, RAP1A, DHX58, LRRK2, CTNNA3, BTG1, ERVW-1, CFTR, HSD17B4, SGPP2, IL21, PIK3CA, NFKB1, ITGB8, BMP7, PLK1, B2M, PVALB, CD82, HLA-DQB2, GZMK, PLCB4, PTDSS1, KIR2DL5A, EPHB2, MIA3, RB1, DCTN1, LHB, SIRT1, KDR, CYP2E1, IL17C, RGS1, ITCH, MDK, PHACTR2, RPS6KB1, KIF5A, GAPDH, IL2RB, CD14, CDSN, EBI3, BCHE, EPO, THOP1, RAD21L1, REG1A, DYSF, CFH, RNF39, ERCC2, CNIH3, S100B, RIGI, GABRA3, MMP12, ILDR1, KLRK1, MICB, IFNGR1, MPHOSPH9, SCN11A, MASP2, FOXO1, TNFRSF11B, EPHX1, FPR2, ISG20, TLR9, IL17A, PLA2G2A, OCLN, CASP9, KIR2DS2, TP53, ASAP2, SLC25A3, CXCR3, SLC30A7, VDAC1, LILRA3, MUTYH, NME1, HHEX, TLR1, AHSG, TRIM15, HFE, PGR, CASP7, C1GALT1, PTGER4, TGFB1, VIPR2, BLNK, KCNH7, DBH, KCNA3, ROCK1, CD1D, FAM180A, GABPA, POU2AF1, NR2F1, IFIT1, CLDN11, CKS1B, IL10, HMGB1, HLA-E, GHRH, JAG1, KMO, PLAU, PPARA, CCL2, TAP1, GSTP1, WNT7A, NR0B2, MUC4, SDC1, CFD, DHX16, NR2C2, ADAD1, STS, CD24, MEFV, TMT1A, RASL11A, TAC4, BMP1, POLDIP2, PAX8, MAPK3, PKN2, IL11, TPI1, TAP2, DRD2, BMS1, MED16, FST, CD83, ERCC6, MBD4, DLL4, NDRG1, IL9, TNFSF13B, ABCB6, LEP, POLG, EBNA1BP2, CACNG4, NLRP3, ACTB, TXN, S100P, IL17D, ADCYAP1, MMP3, RASGRP1, C3, ATM, LMOD1, CDKN1A, SOD1, KIF1B, IL23R, MYDGF, GSTM1, BAX, CD44, CCN2, KIR2DS1, FGF1, CDC42, OSTF1, GALT, RELN, SLC1A1, PRF1, ZBTB46, TSLP, DNMT3B, ABCA7, SCG2, IGFBP6, S100A8, NGF, SVIL, TACR1, CA2, TPT1, RFX1, KIR3DL3, TAC3, NANOS1, CYP19A1, DPP4, CLEC16A, HLA-C, NBN, PRRT2, WDR64, GC, APOA1, UST, MSI1, CAT, CD58, ADRB2, F3, GSTM2, VIP, UTS2R, RFC2, SLC6A4, RALGAPA2, THRA, NEIL1, FGF13, RPA1, OLIG1, IRF5, CLDN3, CD1B, PSMB8, IFIH1, IFNL3, EXO1, CD74, OR2H1, AQP4, BCL2L1, ATF3, CCL8, CD276, NOTCH4, PTEN, BDKRB1, HBS1L, MMP8, CRHR2, GUCY2C, TNFSF14, CD200, POLB, TRPA1, DHCR7, CCR9, TNFSF9, TIMP3, TNFRSF21, CRYZ, TMEM135, PNPT1, GREM2, TAGLN, NQO1, CREB1, OR2T12, NCOR1, ITGB3, OLFM4, MTA1, C9, GAS6, DSPP, SERPINF1, PRLR, SKP2, HMOX1, HLA-DRB1, CCL22, CD40LG, LINGO1, HLA-B, LANCL1, HDAC1, AKT1, CCR2, RBPJ, CDKN1C, DNMT1, STAT1, RAD51C, ALB, STAT3, IL6, BHLHE22, HLA-G, GNRHR, ADIPOQ, DAB2, KLC1, ELAVL1, AREG, VAV1, INSR, TYRP1, ERBB2, HSPA1B, SLC1A2, KLRC4-KLRK1, PLCB1, SUPT7L, RAD51D, LMNB1, MOG, SMUG1, NDUFA2, PAPPA, WNT4, OSR2, PDGFA, DIO2, KMT2A, ITGA4, IGFBP3, ACKR2, SGPP1, IL12B, EIF2AK2, CCL11, MICA, CRHR1, CYP4F3, SLC38A1, PADI2, ERCC3, KALRN, TERF1, MAPK1, IL1B, ZP4, ASIC1, NCF1, USO1, PAX5, BMP4, CXCR5, OSM, GHRHR, CHD5, SELPLG, TBX21, TEK, NHEJ1, KCNIP1, RAF1, ANXA2, CCNQ, CYP1A2, HLA-DRA, TNFAIP3, BIRC5, FASN, IGF2R, GORASP1, TGFB2, MAPK8, ERV3-1, IFNGR2, TACSTD2, CXCR2, AKR1C1, CTSZ, XPA, IL21R, TNFRSF12A, MAPK14, ANP32B, CD1A, KLK6, NUDT6, LMNA, IL12A, CD226, SOS1, NR1I2, ERCC8, HSD17B1, CYB5A, PTCH1, EZR, CD46, VTN, PLCD3, WT1, MAVS, SLC2A3, LAG3, S100A9, MED4, TKT, TIMP2, MEPE, PSORS1C1, TRIM40, MTA2, PTPRCAP, CXCL1, CXCL13, XRCC5, ANKFN1, EOMES, RAD51, MYO9B, IL12RB1, TRIM2, TPSAB1, SPEF2, MUC16, AKR1C3, CD40, KL, ARID1A, GRM5, TMEM74B, MYNN, DKK1, AXDND1, PARP2, PCDHA4, FGFR2, IER3, HMGA2, CXCL5, PIAS1, NFASC, GPC6, IL1RN, AGT, RAD51B, RAD54L, MEGF10, INS, VDR, CUEDC1, HBEGF, UTS2, HLA-DMA, OLFM3, ITGB2, PLA2G6, FOS, ANG, ADAMTS1, PRSS3, PRCP, APEX1, KLRC1, GPX3, CYP26A1, CD1C, CCL25, CHST3, NCOA1, GRM1, CXCR4, TNC, SHH, ARSA, TYK2, HSD3B1, BLK, DUOX1, GLI1, CXXC1, EHMT2, CD36, DST, PPFIBP1, CLDN1, SLC14A2, CYP2C19, OLIG3, LBR, KIR3DS1, RAD54B, SUCLG2, IRF4, MT-ND4, SLC11A1, CSMD1, AMHR2, FABP7, IMPA2, XIAP, IFNG, DUSP2, PNKP, CDR2, CCN1, PRKRA, PSMB9, CHML, BRD8, ZNF45, IFNA13, CCL1, MRC1, PDCD1, PTPRN, RPA2, RAD23A, BMP2, SPP1, MAP2K7, MAOB, BACH2, EEF1A2, CDKN2D, AGTR1, MED1, HPSE, PARP1, CDK7, SLC2A4, F2RL1, PTPN22, ZBTB12, ALK, MANBA, PTPRZ1, IL1RAP, LTF, CISH, MPO, ADAM17, CD8A, MPG, SDCCAG8, RGS14, LGMN, EBF1, IL4, TNFRSF19, NAT2, AHR, NOS2, UCP2, GTF2H4, ZMIZ1, RBM45, DNMT3A, MFN2, CTLA4, CRH, PLA2G1B, CRIPTO3, PPP1R2C, PLP1, HGF, RELA, GCNT2, TUBB4B, ERRFI1, PLB1, AKR1C2, GEM, IFNB1, CRYAB, RUNX1, GAP43, PDIA3, CD68, CEP112, SLC15A2, TRIM42, CYP1B1, PRKDC, NAIP, TRIM26, XPC, FATE1, CDK2AP1, SLC7A8, FASLG, CCR7, KIF21B, FMO2, TBPL2, MPZ, IL1A, ZNF433, EIF2B5, CLOCK, SPAST, CASP8, TBATA, SOX2, KAT5, SMPDL3A, MIF, BTNL2, EHD1, MALT1, SYT1, RHOU, NCR1, DRD3, APOC1, EME1, PON1, CARD14, MASP1, ADAMTS4, KLF11, MLH1, ARHGAP28, CCL14, CDH3, XRCC2, TRO, LCN2, HLA-DOA, HSD3B2, SOCS3, PRKAR1A, NCOA6, BSG, RPL5, FMN2, RTN4R, HOXA10, ATG5, JAK1, DDB2, PTGER2, VEGFA, LAMC2, AMH, CD80, COPS2, CNR1, NDNF, HSD17B13, LMLN, IL2RA, CCL3, TNFSF10, MAG, NFE2L2, ANKH, POMC, SEC14L2, HIF1A, C7, CRTAP, DCLRE1C, CST3, NR2F6, TREM2, GFAP, C2, LYN, EBAG9, IMMT, DECR1, PTPN6, PRKCA, PTN, CSN3, MTOR, UBD, ARNT, DCSTAMP, MT-ND5, KIR2DL2, IHH, PINK1, CPM, DDX39B, NR2F2, AQP2, DTHD1, RGS4, SOCS1, APOE, KLRC2, RAD23B, STAT4, LIG4, SLC16A6, CRYGC, MBTPS1, EGF, PTPRM, NRP1, KRT20, IL7R, CCR4, PC, GATA6, MZB1, SELE, HLA-DQB1, BRINP1, CCL20, MAPT, IL7, RFC5, KIR3DL1, PSMD7, LIF, SP3, NECTIN4, PTK2, MYCN, PTPRU, DDX5, HAAO, MST1R, ITGA2, IL1R2, PLEK, CCR8, STK4, USP18, KCNK5, IDO1, TLR5, TRPV1, CHRM2, MMP2, SLC20A1, RYR2, VCAM1, COL18A1, PAK1, ACTA2, CYTIP, FCRL3, TNF, FAM167A, AHRR, MMAB, MAP2, NRIP1, BCL2L2-PABPN1, MED17, ANXA1, ITGA5, DHX40, SYK, INHBE, HLA-F, INHBA, PGPEP1, NDUFS2, CYP2D6, CYP1A1, CYP2R1, IL16, DEPP1, PTPA, TNFRSF4, NR4A1, TRB, ACTN4, TRIM5, NTF3, RGS2, TGFB1I1, ARHGEF5, USF2, MYLIP, ERCC5, RIC3, FCGR1A, NCKAP5, IL18BP, PCSK5, ITGAM, AR, COPS3, RAB4A, NDFIP1, GH1, HTATIP2, NOD1, UCN, ADAMTS14, DUSP1, CFLAR, MT-ATP6, IL4R, ADAM8, TNFRSF13C, FBN1, FGF9, MGAT1, CYP11A1, NTRK3, CXCR1, IFI16, TLR2, ENO1, FKBP5, IL20RA, CD47, NR3C1, CXCL12, PECAM1, DBP, GPC5, SLC3A2, HK1, MST1, ITGAX, TLR3, ARHGAP24, ERCC1, CCL5, HPGDS, NEDD4L, SLC52A1, KIR2DS5, NEUROD1, AGR2, S1PR2, BRD2, ACACA, NTF4, MCCD1, SST, ARHGEF2, AKT3, TRPM4, TSC1, PPP3CA, TMEM39A, SCGB3A1, CTSS, IL33, FBLN1, PRG2, STAT6, GLO1, CAST, MOGAT1, CKLF, EN1, NRG1, CD274, APEX2, MMP28, MYT1, HLA-DRB4, MCAM, TH, ECE2, SLIT1, KIR3DL2, NOTCH3, METTL1, RAD52, CSF1, ITGAL, CDKN1B, KLF13, HNMT, PNMT, CD55, VEGFC, LEKR1, SERPINB2, THBS1, LY6E, NELFE, IL12RB2, RGS7, C1R, ABI3BP, H2AX, PPIG, SRD5A2, HS3ST3B1, CSF1R, IL26, CFL1, IL27, MERTK, XRCC3, SLC1A3, CNTF, NR1D2, CNOT6, FOXO3, HLA-DMB, PDZRN4, BIRC3, CNP, BDNF, C3AR1, SESN3, MMS19, SP140, POLE, S100A1, HSD11B2, CCL13, MT-ND1, TAC1, GTF2H5, CHI3L1, MLANA, SEMA3A, SLC33A1, OR12D3, QRSL1, RGMA, GIPR, WDR7, CD200R1, GRM8, ANGPT2, GREM1, ACKR1, STMN1, BORCS8-MEF2B, NOS3, CX3CR1, CYP27B1, EEF1AKMT3, NTRK1, KLF9, PPARGC1A, TLR4, ESR2, IL5RA, MGAT5, CR2, MC1R, NFKBIL1, YWHAZ, DCN, OR10K1, NXF1, NECTIN1, NTRK2, VCAN, NFKBIZ, IL22, XRCC4, GMNN, TNFRSF9, SYN3, TSHR, GGT1, PIK3CD, TSHZ1, HLA-DQA1, GCA, AXIN2, L1CAM, MOK, BCL2, BRCA2, HLA-DQA2, CCL19, MMP14, LPAR3, RPSA, CSF2, PLXNC1, NOS1, LEFTY2, PIK3CB, CD1E, POPDC3, IGFBP7, IL18R1, KITLG, ST8SIA1, YWHAG, TSBP1, GPR65, TDG, SHC1, PARK7, TRIM10, FEN1, NR3C2, SERPINA1, DIPK1A, NSD2, HOXA11, BICD1, CD19, MET, CDX2, IL13, LIG3, TCF19, SRD5A1, MAOA, ITGB1, RASGEF1A, HLA-DRB5, ICA1, AIF1, TUBA4A, TNFSF13, ELOF1, IFNAR1, HLA-DPB1, FKBP4, ABCC4, NEIL2, ABCA1, ARTN, P2RX7, MBP, MUC1, CXCL14, CDKN3, MNAT1, METAP2, WNT3A, MMP25, IRF9, TYR, DPYSL2, ETS1, CLDN4, SLIT3, CIMAP1B, SELP, HSPA1A, PDCD1LG2, CCND1, SULF2, PTAFR, OMG, EPOR, PRNP, NFE2L3, SH3GL2, TLR7, ACE, RFC1, MSC, BRAF, OGG1, PCNA, CIB1, TRAF1, APOD, SFRP4, IL6R, HP, FLOT1, DUOX2, EMX2, MAP3K5, KIR2DS4, ADAMTS3, HLA-A, SAE1, CDK1, CXCL10, NLRP11, CUX1, PSMD2, MSMB, SLC25A27, C5, AGTR2, CCL21, DICER1, HELZ, CCR1, SUMF1, IGF1, C9orf72, MT-ATP8, MTRR, TIMELESS, GP1BA, MXI1, ICOS, INHA, ANKRD55, ZIC1, DKKL1, EIF1, PTGS2, SFRP1, GFI1, PLA2G4A, SLC25A36, IRF8, MBL2, MEF2B, ERAP1, IGBP1, HAVCR1, RPA3, HCCS, PAEP, BACE1, ABCG2, DLL1, NECTIN3, CDX1, SLC25A37, MTHFR, ITGAV, F9, AHSA1, BCL10, GJA1, EVI5, GET1, FCGR2A, IRF1, STAU2, RARB, NOD2, DARS2, NR4A2, PADI4, CASP5, OAS1, POU5F1, CBLB, LPA, CD6, OPN3, MMP9, F2, HSPA4, BRCA1, GRAP2, BNC2, NR5A1, ALOX15, KLRD1, RTN4, XRCC6, PPP1R11, PIK3CG, MX1, SNCG, LGALS4, ITGB3BP, SOD2, RDH10, GBP1, ABCC9, NTHL1, FCGR3B, KIR2DL3, PDGFRA, MS4A1, IFNA1, CPAMD8, STAR, NAA16, BMP5, HSD17B7, TOB1, MED14, TP63, MMP13, GABBR1, MSH6, SLTM, IRS2, VWA7, CDH1, IFNAR2, IL18, PTPRC, AIMP2, SLPI, TERT, OPRM1, CFB, A2M, MUS81, AGER, GREB1, RFC4, TP73, DEXI, HDAC3, ANO4, PPARG, LBX1, AKAP13, FH, HMGA1, TNFRSF1B, MMEL1, EPS15L1, SERPINI1, AP5B1, MT-CO2, HAVCR2, FSHR, SELL, RNMT, BCL2L2, CASP3, CCNB1, P2RX3, ALCAM, KANK1, KLRB1, CASP10, CADM1, CCL17, SLC40A1, CHD6, ATXN2, PRM1, INS-IGF2, CKAP2L, ANKRD1, ACTN1, KRAS, FGF2, CCL7, HPGD, EIF4EBP1, UCN2, NECTIN2, HOXB4, HSD17B2, PEMT, MPV17L2, CEP170, CRK, GNB3, HDAC2, GATA2, PVR, NEFM, CNR2, IL1R1, GJB1, FCGRT, CCNA2, SRR, MMP24, PTPRA, CXCL8, ICAM1, PRL, ERCC4, MRE11, NOCT, EGFR, ENPP1, CYP2B6, UCN3, FCGR3A, ASAP1, MMP7, AICDA, NCAM1, GPER1, CD34, CASP1, NUBPL, UHRF1, SOX8, SEC14L3, MTR, VAV2, HPRT1, DUSP15, XAF1, TNFRSF1A, NR2C1, SCN8A, BIRC2, IL17RC, LAMB1, MAP2K1, PMAIP1, CRIPTO, F2R, TRH, TLR8, KIR2DL1, APOC2, ESR1, CTNNB1, WRN, ITGA1, ZHX2, GPR3, PROK1, POTEF, SLC22A23, GSTT1, HSPB1, TMPRSS13, CD86, CD28, PLAT, GAD1, TBC1D2, VEZT, PKLR, PTGES, S1PR1, MMP1, PLD5, PDE4B, CYP17A1, GSTK1, TALDO1, SLC25A4, LTA, ASIC2, ABCB1, CCNE2, JAK2, TNFRSF14, TIMP1, KIR2DL4, ZFP36L1, PLCG1, FMR1, FLNB, STC2, IL23A, RORB, SERPINE1, TSPO, IGFBP1, CAV1, STAT2, CASP2, H6PD, TYMP, HSPB2, SLC44A4, CX3CL1, ACP1, TRAPPC9, FOXP3, BSN, LOXL4, TAGAP, KIR2DS3, SLC26A3, S100A4, FN1, GTF2H1, SEMA4A, IFNA17, RABEPK, DCHS2, TNFSF11, IL15, HERC5, CCR5, GRM4, PGF, OR2H2, NBR1, CCNH, XRCC1, CFI, RNF19A, RXFP1
Column: Table1.XLSX-Table_S3_DisGeNet-Unnamed_3
Caption: were discarded. The final dataset represents the entire gene set of all studies (Table **S1**)  Click here for additional data file

Paper: PMC5820528 (part 2 of 3)
